Source: Rummagene, which extracts columns of genes from supplementary tables. Genes are given as human symbols even where the study used another organism, and not in the table's order.

Genes (9): C12orf57, C9, C3, C5, C4A, C6, SUPT20H, C7, C2
Column: molecules-26-03889.nxml--Sample
Caption: As shown in **Table 2**  Mix proportions of concrete (kg/m3)C1C2C3C4C5C6C7C8C9C10C11C12C13

Paper: PMC8272051
